Paper: PMC12389974
Gene lists read by software from the paper's tables and supplementary files (Rummagene). Names were converted to human gene symbols, whatever the organism studied; row order is not kept.

Column: toxins-17-00388.nxml-Table_2-Gene
Genes (10): ATM, EGFR, ESR1, INS, ITGB1, MMP9, RHOA, TNF, TP53, UBA52
